Gene lists read by software from the paper's tables and supplementary files (Rummagene). Names were converted to human gene symbols, whatever the organism studied; row order is not kept.

Genes (33): ADD2 MAP3K3 PDE4DIP TTC14 ZNF595 ZNF358 PLEKHA1 NPR3 FNDC3B FOXP1 IL33R GALNT12 ARHGAP22 MLLT10 TNRC6C ENAH ADAM15 BNIP2 TOP1MT RORC NMT2 MAL MBNL1 TCF7 ZNF354B PTPN4 BCL2L11 ZNF528 NDRG2 PSIP1 TAFA1 PITPNC1 SNRPN
Column: ncomms4393-s1.pdf-0-Unnamed_0
Caption: Supplementary InformationSupplementary Figures 1-22, Supplementary Tables 1-11 and Supplementary Methods and Supplementary Reference

Paper: PMC3948061
